Paper: PMC12870976
Gene lists read by software from the paper's tables and supplementary files (Rummagene). Names were converted to human gene symbols, whatever the organism studied; row order is not kept.

Column: 40246_2025_899_MOESM3_ESM.txt--geneSymbol
Genes (349): A4GALT, ABAT, ABLIM2, ACACA, ACOX3, ACY3, ADA2, ADAM18, ADAP1, ADCYAP1, ADORA2A, AGER, AIM2, AKR1B15, AKT2, ALPK2, ALX4, ANK3, ANKFN1, ANKRD11, ARHGDIB, ATF6B, ATP2C2, B4GALNT4, BCAR1, BHMT, BRD4, BTBD3, C10orf120, C16orf54, C19orf81, C1orf226, CA10, CAB39L, CACNA1C, CACNA1H, CALB1, CASKIN2, CC2D2A, CCDC80, CCDC89, CCN6, CCNA1, CCR6, CD300E, CD8A, CDK2AP1, CEACAM21, CHLSN, CHODL, CHRM2, CHST4, CHST8, CLASP2, CLDN10, CNR1, COL11A2, CPEB1, CPNE6, CR1L, CRISP2, CRP, CRYBB2, CSGALNACT1, CSMD3, CST7, CTXN2, CX3CL1, CXCR5, CYB5R3, CYFIP1, CYP2B6, CYTH1, CYTH4, DAXX, DCHS2, DCUN1D2, DDAH2, DEF6, DEFB121, DGKD, DLC1, DLGAP2, DNAJC11, DNHD1, DOCK10, DOCK9, DPYS, DYNC1H1, EDNRB, EEIG1, EGFL8, EHMT2, EIF4G1, ELMO1, ENGASE, EP300, EPHA1, EPS15, ERGIC1, ERICH3, ETV4, EYA4, FARP1, FCRL3, FDFT1, FGF12, FHAD1, FOXG1, FOXK1, FOXK2, FRMD1, FXYD1, GABBR1, GABRA1, GABRA2, GAK, GALR1, GAS7, GCNT2, GLYATL1, GNA12, GNA15, GNE, GOLT1A, GPA33, GPHA2, GPM6A, GPR35, GPT2, GPX5, GPX6, GRAMD1B, GRIK4, HLA-DMB, HLA-DPB1, HLA-DQB2, HLA-DRA, HLA-DRB1, HLA-G, HPSE2, HSD17B8, HSPB7, HTR2A, IGDCC4, IGSF9B, ISM1, ITIH1, JARID2, KCNIP2, KCNQ1, KCTD2, KLC1, KLHL29, KRT222, KRTAP9-1, KSR1, KSR2, LILRB4, LIMA1, LIMCH1, LIMS2, LIN28A, LMO3, LOXHD1, LRRC2, LRRC3B, LRRC4C, LSAMP, LSP1, MAGI2, MAP1LC3B2, MAP7, MAPRE3, MARK2, MB, MCF2L, MGAT1, MGAT4A, MGAT5B, MLXIP, MMP13, MRTFB, MS4A15, MSLN, MT1HL1, MTHFR, MTNR1B, MUC21, MUC4, MXRA8, MYOM2, NAALAD2, NCOR2, NHSL3, NIN, NKAIN1, NKX6-2, NLRP3, NLRP9, NOTCH4, NPPA, NR2F2, NRP2, NUPR1, NXN, OLFM3, OPCML, OPRM1, OR2H1, PACSIN1, PACSIN2, PARD6G, PARVG, PC, PCDH20, PDE1B, PDE4D, PDZD2, PHF1, PHKG1, PHYHD1, PIEZO2, PINLYP, PLEKHB1, POR, PPFIBP2, PPP1R10, PPP1R18, PPT2, PRKCZ, PRKN, PRRC2A, PRRT1, PRSS35, PTPN6, PTPRE, PTPRN2, PWWP2B, RANBP17, RAP1GAP2, RAPGEF5, RARA, RARB, RASSF2, RBM24, RGL2, RGS12, RGS14, RIN2, RIPOR2, RNF39, RPH3A, RPS6KA2, RUNX1T1, RUNX3, RXRB, SACK1A, SAMD13, SCAND3, SCIN, SCNN1D, SEC16B, SEMA6D, SEPTIN8, SEPTIN9, SH3BGR, SIAH3, SIPA1L1, SKI, SLC12A4, SLC12A8, SLC16A3, SLC1A5, SLC22A23, SLC22A4, SLC25A25, SLC30A8, SLC38A4, SLC4A2, SLC5A4, SLC6A12, SLITRK3, SNTG1, SP140L, SPATA2L, SPEG, SSH1, STARD13, STAT6, STK25, STOX2, STPG4, STX1B, SULT4A1, SVIL, SYNJ2, SYT1, TACC2, TAGLN3, TAMALIN, TAP2, TAPBP, TBC1D30, TCF4, TDRD5, THBS2, TJAP1, TLR6, TMEM108, TMEM132C, TNFAIP8, TNXB, TREM1, TREML2, TRIM26, TRIM31, TRIM40, TRIM61, TRIM66, TRIO, TRIOBP, TTC28, TTYH2, UACA, UGT3A2, UNG, USH2A, VARS1, VGLL4, WDR37, WDR46, WNT16, WWP2, XRCC3, YIF1A, ZBTB22, ZBTB48, ZFHX3, ZIC4, ZNF257, ZNF311, ZNF350, ZNF385D, ZNF486, ZNF610, ZNF735, ZNF85, ZSCAN23
